Paper: PMC10614838
Source: Rummagene, which extracts columns of genes from supplementary tables. Genes are given as human symbols even where the study used another organism, and not in the table's order.

Column: pnas.2219801120.sd01.xlsx-S1-TotalEVsProtein_PSMs-Gene_names
Genes (789): A1BG, AAK1, ABCA1, ABCC4, ABCD2, ABHD2, ABI3BP, ACAA1, ACE, ACLY, ACOT7, ACSF2, ACSL4, ACTB, ACTC1, ACTN1, ACTN4, ADAM9, ADD1, ADH5, ADK, AFMID, AFP, AGRN, AHCY, AHSG, AIDA, AIMP2, AJAP1, ALCAM, ALDOA, ALDOB, ALDOC, AMBP, AMD1, AMOT, ANK2, ANO6, ANXA1, ANXA11, ANXA2, ANXA4, ANXA5, ANXA6, ANXA7, AP1G1, AP1M1, AP2A1, AP2A2, AP2B1, AP2M1, AP3B1, AP3D1, APLP2, APOA1, APOA4, APOB, APOC3, APOE, APOH, APOM, AQP11, ARF3, ARF4, ARF6, ARL15, ARL6IP5, ARL8B, ARPC2, ARPC3, ARPC4, ARPC5, ASPH, ASPM, ASPN, ATP6V0A1, ATP7B, ATRN, ATXN10, AXL, AZI2, BANF1, BASP1, BAZ2A, BCAP31, BLVRB, BMI1, BMP1, BMP4, BRD9, BROX, BSCL2, BST1, BZW1, C1R, C1S, C6orf58, CAB39, CADM1, CALD1, CALM1, CALR3, CAND1, CAND2, CAP1, CAP2, CAPZB, CASS4, CAV1, CBR1, CBR3, CBX2, CCBE1, CCDC7, CCM2, CCN2, CCT6A, CD109, CD151, CD248, CD276, CD44, CD47, CD55, CD59, CD63, CD81, CD82, CD9, CD99, CDC42, CDC42BPB, CDH11, CDSN, CDY1, CEMIP, CEP85, CERS5, CFB, CFHR5, CHD1, CHD4, CHD7, CHERP, CHIA, CHID1, CHMP5, CHP1, CLCN7, CLDN1, CLIC1, CLIC4, CLN3, CMBL, COL4A5, COMP, COPA, COPB1, COPB2, COPG2, COPS5, COTL1, CPNE3, CRNN, CROCC, CRTAP, CSE1L, CSN2, CSN3, CSPG4, CSTF2, CTSA, CUL4B, CUL5, CYLD, DAAM1, DAPK1, DCD, DCN, DCTN2, DDAH1, DDAH2, DDR2, DDX3X, DDX49, DIP2B, DISP2, DLG1, DLK2, DMBT1, DMXL2, DNPEP, DPP3, DPP4, DPYS, DRC4, DTX4, DYSF, ECM1, ECPAS, EDIL3, EDNRA, EEA1, EEF1A1, EEF1D, EEF1G, EEF2, EFEMP1, EFEMP2, EFNB1, EFR3A, EGFR, EHD1, EHD2, EHD3, EHD4, EHMT2, EIF3A, EIF3B, EIF3E, EIF3F, EIF3L, EIF3M, ENPP1, EPHA2, EPHA5, EPHB2, EPN1, EPPK1, ERC2, ERVW-1, ESYT1, EVA1B, EXT1, EXT2, F13A1, FABP1, FARP1, FAS, FAT1, FAT4, FBLN1, FBN1, FBN2, FBXW10B, FEN1, FERMT3, FGD3, FGF7, FGL2, FHAD1, FHDC1, FHL1, FHL2, FIBIN, FIS1, FLNA, FLNB, FLNC, FLOT1, FLOT2, FMN2, FMOD, FN1, FSCN1, FST, FSTL1, FUT6, FZD1, FZD2, FZD7, G6PD, GAA, GALC, GALK1, GALM, GANAB, GAS6, GDF15, GFPT1, GGH, GIPC1, GLIPR2, GLMP, GLOD4, GNA11, GNA13, GNAI1, GNAI2, GNAQ, GNL1, GNPNAT1, GPC1, GPC4, GPC6, GPNMB, GPR87, GPRC5A, GPX3, GREM1, GRIK2, GRN, GSAP, GSTA1, GSTA3, GSTA5, GSTM2, GSTM3, GSTO1, GSTP1, GSTT1, H2AZ1, H3Y1, HABP2, HACL1, HBD, HBG1, HDC, HEG1, HEXA, HEXB, HGF, HGFAC, HKDC1, HLA-A, HLA-B, HLA-C, HLA-DPB1, HM13, HMGA2, HRH1, HSPA9, HSPB1, HSPB6, HTRA1, HYOU1, ICAM1, IDUA, IGF2, IGF2R, IGFBP2, IGFBP4, IGFBP5, IGLL5, IGSF8, IL6, ILK, INHBA, IPO4, IPO5, IPO7, IPO9, ISG15, IST1, ISYNA1, ITIH1, ITIH2, ITIH3, ITIH4, ITIH5, ITM2B, ITM2C, JADE2, JCHAIN, KCNS3, KIF5A, KIF5B, KNG1, KPNB1, KRT36, KRT86, LAMA1, LAMA2, LAMA4, LAMA5, LAMB1, LAMB2, LAMC1, LAMP1, LAMP2, LASP1, LAYN, LCAT, LDHA, LDHB, LDLR, LIMD1, LIMS1, LIN7C, LIPE, LITAF, LIX1L, LOXL1, LOXL2, LOXL3, LPAR1, LRIG2, LRP1, LRP2, LSAMP, LTBP1, LTBP2, LTBP4, LUM, LY6H, LY9, MANBA, MASP1, MASP2, MATN2, MCAM, MCF2, MDN1, MEMO1, MFAP2, MFAP4, MFGE8, MGAT1, MGAT2, MGLL, MIB1, MIF, MMP1, MMP14, MMP19, MMP2, MOB1B, MOGS, MOXD1, MPZL1, MRC2, MSH2, MT-CYB, MT1E, MUSK, MVP, MXRA5, MXRA8, MYADM, MYH10, MYH13, MYH14, MYH8, MYH9, MYL6, MYO1B, MYO1C, MYO5A, MYOF, NAGK, NALCN, NBAS, NCBP3, NDRG1, NEK11, NEO1, NID1, NID2, NIN, NME1, NME2, NMT1, NNMT, NOP14, NPC1, NPM1, NPTN, NPTX1, NQO1, NR2C2, NRP1, NRP2, NSF, NTNG2, NUTF2, OMD, OR1M1, ORC2, OTUB1, OTUD3, OXSM, P2RX4, P3H1, P4HB, PABPC1, PACS1, PADI1, PAF1, PALLD, PAMR1, PARP4, PARVB, PASD1, PATJ, PAX7, PCARE, PCBP1, PCBP2, PCLO, PCSK5, PDCD6, PDE5A, PDGFC, PDGFD, PDIA3, PEBP1, PEF1, PEPD, PGAM1, PGAM2, PGK1, PGM1, PGM3, PGS1, PHGDH, PI4KA, PLAT, PLCB3, PLD3, PLEC, PLEK, PLIN3, PLOD1, PLOD2, PLOD3, PLP2, PLPP3, PLS1, PLS3, PLTP, PODN, POLDIP3, POMC, POSTN, POTEE, PPIA, PPIB, PPIC, PPP1R13L, PPP1R3A, PPRC1, PRDX1, PRDX2, PRDX6, PRG4, PRKDC, PROS1, PRPS1L1, PSG4, PSMD1, PSMD2, PSMD3, PSMD5, PSMD6, PSMD7, PTGFRN, PTK7, PTPRF, PTPRG, PTPRK, PTTG1, PTX3, PUS7, PVR, PXDN, PYGB, PYGL, PZP, QSOX1, RAB10, RAB13, RAB14, RAB1A, RAB1B, RAB21, RAB23, RAB2A, RAB32, RAB34, RAB35, RAB5B, RAB5C, RAB6A, RAB7A, RAB8A, RAB8B, RAC1, RACK1, RAD50, RAE1, RALA, RALB, RAN, RAP1A, RAP1B, RAP1GDS1, RAP2A, RAP2B, RAP2C, RECK, RECQL5, REEP5, RELL1, RELN, RFFL, RFTN1, RFX8, RGN, RGS11, RHOA, RHOC, RHOG, RIC8A, RIN1, RLF, RND3, ROBO2, ROS1, RP2, RPL14, RRAS, RRAS2, RSBN1, RSU1, RTN3, RTN4, S100A6, S1PR1, S1PR2, S1PR4, SACS, SAR1A, SBSN, SCMH1, SCN2A, SCPEP1, SCRIB, SDC2, SDC4, SDK1, SERPINE1, SERPINF1, SERPINF2, SF3B1, SFRP1, SGCD, SHBG, SHLD3, SIAH3, SIK3, SIL1, SLC14A1, SLC25A6, SLC30A1, SLC31A1, SLC44A1, SLC44A2, SMAD3, SMPD1, SMYD1, SND1, SNRPD1, SNRPD3, SNTB2, SNX18, SNX33, SNX9, SPAG1, SPON2, SRPX, SRPX2, SRRM2, SRSF7, STAB1, STAT1, STC1, STC2, STK26, STOM, STUB1, STX12, STX4, STX7, SULT1E1, SUPT6H, SVEP1, SYMPK, SYPL1, TACC2, TAF8, TDRD6, TDRD9, TECRL, TECTA, TELO2, TENM3, TENM4, TF, TFPI, TFRC, TGM1, TGM2, THBS3, THBS4, THRB, THY1, TIGAR, TIMP1, TIMP2, TIMP3, TKT, TLN1, TLN2, TMBIM1, TMOD2, TNPO1, TNPO3, TNXB, TOM1, TOMM7, TOR1A, TOR1B, TOR3A, TPBG, TPM2, TPM3, TPM4, TPP1, TPRA1, TPST1, TRIM3, TRPA1, TSG101, TSKU, TTI2, TTYH3, TXNIP, TXNRD1, TXNRD2, TYRP1, UBA1, UBAC2, UBC, UBE2H, UBE2M, UBE2N, UCHL1, UGDH, UPK1B, USO1, USP9Y, USPL1, UTP3, VAMP3, VAMP5, VAMP7, VASN, VASP, VAT1, VCAM1, VCAN, VCL, VDAC1, VPS18, VPS28, VPS29, VPS35, VPS4A, VPS53, VSTM4, VWA1, VWA3A, WBP2, WDFY1, WDR1, WDR17, WDR19, WDR97, WLS, WNK1, WNT5A, WNT5B, WNT8B, XPO1, XPOT, YKT6, YLPM1, ZHX3, ZYX

Column: pnas.2219801120.sd03.xlsx-S3-Total_EVs_Proteins_outputs-Gene_names; pnas.2219801120.sd03.xlsx-S3-Total_EVs_Proteins_outputs-Gene_names_1; pnas.2219801120.sd03.xlsx-S3-Total_EVs_Proteins_outputs-name
Genes (480): A1BG, ABCC4, ABCD2, ACAA1, ACLY, ACOT7, ACSL4, ACTB, ACTC1, ACTN1, ACTN4, ADAM9, ADD1, ADH5, ADK, AFP, AGRN, AHCY, AHSG, AIMP2, AJAP1, ALCAM, ALDOA, ALDOC, AMBP, AMD1, ANXA1, ANXA11, ANXA2, ANXA4, ANXA5, ANXA6, AP2A1, AP2A2, AP2B1, AP2M1, AP3D1, APOA1, APOA4, APOB, APOC3, APOE, APOH, APOM, ARF3, ARF4, ARF6, ARL6IP5, ARL8B, ARPC2, ARPC3, ARPC4, ARPC5, ASPH, ATP6V0A1, BASP1, BCAP31, BMP1, BMP4, BROX, BST1, BZW1, C1R, C1S, C6orf58, CALM1, CAND1, CAP1, CAPZB, CAV1, CBR1, CBR3, CCBE1, CCT6A, CD109, CD151, CD248, CD276, CD44, CD47, CD55, CD59, CD63, CD81, CD82, CD9, CD99, CDC42, CDH11, CEMIP, CFB, CHIA, CHID1, CLCN7, CLIC1, CLIC4, CMBL, COMP, COPA, COPB1, COPG2, COTL1, CPNE3, CRTAP, CSE1L, CSPG4, CTSA, CUL5, DCD, DCN, DCTN2, DDAH1, DDAH2, DIP2B, DMBT1, DPP3, DPP4, DRC4, ECPAS, EDIL3, EEF1A1, EEF1G, EEF2, EFEMP1, EFEMP2, EFNB1, EGFR, EHD1, EHD2, EHD3, EHD4, EIF3A, EIF3E, EIF3F, EIF3L, ENPP1, EPHA2, EPHA5, EPHB2, ERC2, ESYT1, EVA1B, EXT1, EXT2, F13A1, FARP1, FAS, FAT1, FBLN1, FBN1, FBN2, FERMT3, FGF7, FGL2, FHL2, FLNA, FLNB, FLNC, FLOT1, FLOT2, FN1, FSCN1, FST, FSTL1, FZD2, FZD7, G6PD, GAA, GALK1, GANAB, GAS6, GDF15, GFPT1, GGH, GLIPR2, GLMP, GNA11, GNA13, GNAI1, GNAI2, GNAQ, GNPNAT1, GPC1, GPC6, GPRC5A, GPX3, GREM1, GSTM2, GSTM3, GSTO1, GSTP1, H2AZ1, H3Y1, HABP2, HACL1, HBD, HBG1, HEG1, HEXA, HEXB, HGF, HLA-A, HLA-B, HLA-C, HMGA2, HSPA9, HSPB1, HSPB6, HTRA1, ICAM1, IGF2, IGF2R, IGFBP2, IGFBP4, IGFBP5, IGLL5, IGSF8, ILK, IPO5, IPO7, IPO9, ISG15, IST1, ITIH1, ITIH2, ITIH3, ITIH4, ITIH5, ITM2B, JADE2, JCHAIN, KPNB1, KRT36, KRT86, LAMA1, LAMA2, LAMA4, LAMA5, LAMB1, LAMB2, LAMC1, LAMP1, LAMP2, LCAT, LDHA, LDHB, LIMS1, LOXL2, LOXL3, LPAR1, LRP1, LRP2, LTBP1, LTBP2, LUM, LY9, MANBA, MCAM, MFAP4, MFGE8, MGAT1, MGLL, MIF, MMP1, MMP14, MMP2, MOB1B, MOXD1, MPZL1, MRC2, MSH2, MT-CYB, MT1E, MVP, MYADM, MYH10, MYH14, MYH9, MYL6, MYO1B, MYO1C, MYOF, NAGK, NDRG1, NEO1, NID1, NID2, NME1, NME2, NOP14, NPC1, NPM1, NPTN, NPTX1, NQO1, NRP2, P2RX4, P3H1, P4HB, PALLD, PAMR1, PARP4, PATJ, PCBP1, PCBP2, PCLO, PDCD6, PDE5A, PDGFC, PDIA3, PEBP1, PEF1, PEPD, PGAM1, PGAM2, PGK1, PGM1, PGM3, PHGDH, PLAT, PLD3, PLEC, PLOD1, PLOD3, PLPP3, PLS1, PLS3, PLTP, PODN, POMC, POSTN, POTEE, PPIA, PPIB, PPP1R13L, PPP1R3A, PRDX1, PRDX2, PRDX6, PSMD2, PSMD3, PTGFRN, PTK7, PTPRK, PTTG1, PTX3, PVR, PXDN, PYGB, PYGL, PZP, QSOX1, RAB10, RAB13, RAB14, RAB1A, RAB1B, RAB21, RAB23, RAB2A, RAB34, RAB35, RAB5B, RAB5C, RAB6A, RAB7A, RAB8A, RAB8B, RAC1, RACK1, RAD50, RALA, RALB, RAN, RAP1A, RAP1B, RAP1GDS1, RAP2B, RAP2C, RECK, REEP5, RELN, RFTN1, RGN, RGS11, RHOA, RHOC, RHOG, RND3, RP2, RRAS, RRAS2, RSU1, RTN4, S100A6, S1PR1, SAR1A, SCN2A, SCPEP1, SDC2, SERPINE1, SERPINF1, SERPINF2, SFRP1, SGCD, SHBG, SIAH3, SLC25A6, SLC31A1, SLC44A1, SLC44A2, SMPD1, SNRPD3, SNX18, SNX33, SPAG1, SPON2, SRPX, STAT1, STC1, STC2, STOM, SUPT6H, SVEP1, SYMPK, SYPL1, TACC2, TECRL, TELO2, TF, TFPI, TFRC, TGM2, THBS3, THBS4, THRB, THY1, TIMP1, TIMP2, TKT, TLN1, TLN2, TMBIM1, TMOD2, TNPO1, TNXB, TOM1, TOR1B, TPBG, TPP1, TRPA1, TSKU, TTYH3, TXNRD1, TYRP1, UBA1, UBAC2, UBC, UBE2M, UCHL1, UGDH, USO1, VAMP3, VAMP5, VAMP7, VASN, VAT1, VCAN, VCL, VPS28, VPS35, VPS53, VWA1, WDR1, WLS, WNT5A, WNT5B, XPO1, YKT6, ZHX3

Column: pnas.2219801120.sd04.xlsx-S4-EVs_Surface_Proteins_Summary-Gene_names
Genes (651): A1BG, ABCA2, ABCC12, ABCC9, ABHD4, ABTB2, ACAA1, ACLY, ACTA1, ACTB, ACTC1, ACTN1, ACTN2, ACTN3, ACTN4, ADAM9, ADH1A, AFP, AGO1, AGRN, AHCY, AHSG, AJAP1, AKT2, ALCAM, ALDOA, ALG3, ALK, ALMS1, ANO6, ANXA1, ANXA11, ANXA2, ANXA4, ANXA5, ANXA6, AP3M2, APC, APMAP, APOA1, APOA4, APOB, APOBR, APOC3, APOD, APOE, APOF, APOH, APOM, ARF3, ARF4, ARF5, ARL6IP5, ARL8B, ARMC3, ARNT2, ARPC4, ARRB2, ASPM, ASXL1, ATF3, ATG2A, ATL1, AVIL, AZGP1, BASP1, BAZ2B, BBC3, BEND7, BIRC3, BLMH, BLVRB, BRD8, BSCL2, BSN, BST1, BTAF1, BTBD8, C1R, C1S, C4BPA, C6orf58, CADM4, CALM1, CALN1, CALY, CANT1, CAPS2, CAPZB, CASD1, CASQ1, CAV1, CAV2, CCAR2, CCND1, CD151, CD1E, CD248, CD276, CD28, CD44, CD47, CD55, CD59, CD63, CD68, CD81, CD82, CD9, CD99, CDC16, CDC42, CDC42BPA, CDC5L, CDK8, CDSN, CENPF, CENPK, CEP85, CFHR5, CHERP, CHIA, CILP, CKAP2, CLDN1, CLIC1, CLIC4, CLIP2, CLMP, CMYA5, CNN1, CNTRL, COG8, COMP, COPG2, COTL1, COX18, CPNE3, CPT1B, CPT1C, CR1, CRNN, CRYAB, CSE1L, CSPG4, CSPP1, CTIF, CUL4B, DBF4, DCD, DCN, DDX59, DECR2, DEFA1, DGKI, DHFR, DHX38, DHX40, DMBT1, DMBX1, DMXL1, DMXL2, DNHD1, DPP4, DPYS, DRC7, DSC1, DSC2, DSC3, DSCAM, DSG1, DYSF, ECM1, EDIL3, EDRF1, EEF1A1, EEF1G, EEF2, EFEMP1, EFEMP2, EFNA2, EGFR, EHD1, EHD2, ENPP1, ENTR1, EPB42, EPHA2, EPHB2, ERBIN, ERC2, EREG, ERI1, ERMAP, ERMP1, ERVW-1, EVA1A, EVA1C, EXT1, EXT2, EXTL3, FABP1, FABP5, FARP1, FAS, FAT1, FAT2, FBLN1, FBLN5, FBN1, FBN2, FBXO11, FBXO40, FEN1, FERMT3, FGD4, FGF13, FGR, FHDC1, FITM2, FLNA, FLNC, FLOT1, FLOT2, FN1, FNBP1, FNIP2, FOXK2, FRAS1, FRY, FSCN1, FST, FSTL1, FZD7, GALK2, GANAB, GAPT, GAS6, GBA2, GGCT, GNA14, GNAI2, GP2, GPC1, GPD2, GPX3, GRAP2, GRIP2, GRM1, GSDMA, GSTM2, GSTP1, GSTT1, GTSE1, H2AZ1, H3Y1, HBD, HBE1, HELLS, HGF, HHEX, HID1, HKDC1, HLA-A, HLA-B, HLA-C, HMCN1, HPD, HSPB1, HTRA1, HYDIN, ICAM1, IFT46, IFT80, IGBP1, IGF2, IGFBP2, IGFBP4, IGFBP5, IGFN1, IGL, IGLL5, IGSF8, IKBKB, ILK, INSM2, ITIH1, ITIH2, ITIH3, ITIH4, ITPR3, ITSN2, JADE2, JAM3, JCHAIN, JPH3, KANK2, KANK3, KAT2A, KCNG1, KCNH5, KIAA1217, KIF1A, KIF3C, KIFC2, KLK7, KMT2C, KMT2E, KMT5C, KNG1, KNTC1, KPNB1, KPRP, KRT82, KRT85, KRT86, LAD1, LAMA1, LAMA2, LAMA3, LAMA4, LAMA5, LAMB1, LAMC1, LAMP1, LAMP2, LDHA, LDHB, LDHC, LENG9, LETM2, LGI1, LIPC, LMNA, LOXL2, LPAR1, LRBA, LRCH1, LRGUK, LRP1, LRRC7, LRRK1, LRRN4, LTBP1, LTBP2, LUM, LZTR1, MAGI2, MARK3, MASP1, MAST3, MCAM, MEAF6, MEAK7, MECOM, MED14, MED6, MERTK, MFAP2, MFAP4, MFGE8, MGAT1, MIS12, MKRN2, MMP1, MMP14, MMP2, MN1, MOXD1, MPEG1, MPZL1, MRC2, MROH1, MRS2, MSH2, MT-CYB, MUC19, MUC5B, MUCL1, MVP, MYADM, MYH1, MYH10, MYH2, MYH3, MYH4, MYH8, MYH9, MYL1, MYL6, MYO1B, MYO1C, MYO1H, MYO9A, MYOF, NAA16, NALCN, NAV1, NBAS, NCOA6, NFYC, NHS, NID1, NID2, NLRP1, NLRP5, NME1, NPTN, NPTX2, NQO1, NR0B1, NSD1, NUTF2, NXPE4, OLFM4, OR2J3, OR5C1, OTOP3, OTUB1, P4HB, P4HTM, PALS1, PAMR1, PARK7, PARP8, PATJ, PBX4, PCDH8, PCDH9, PCLO, PCSK2, PCSK5, PDE8A, PEBP1, PGAM1, PGAM2, PGK1, PGM1, PHF13, PHF6, PIF1, PIGR, PIN4, PIP, PKN3, PKP1, PLA2R1, PLAT, PLD4, PLOD1, PLS3, PLTP, PLVAP, PNMA3, POFUT3, POSTN, PPARD, PPIA, PRDM2, PRDX1, PRDX2, PRDX6, PROM2, PROX1, PRRX1, PSMD2, PSME4, PSMG4, PTK7, PTPRD, PTPRF, PTPRR, PTX3, PTX4, PVR, PXDN, PYGM, PZP, QSOX1, RAB10, RAB35, RAB3B, RAB44, RAB5C, RAB6D, RAB7A, RAB8A, RAC1, RAC3, RAD50, RAN, RAP1B, RAP2B, RBBP5, RBM46, RCN2, RDH12, RECK, REEP5, RELN, RESF1, RFTN1, RFXAP, RGN, RGS11, RGS22, RHOA, RHOC, RHOG, RIF1, RIOK2, RNF8, RNLS, ROBO1, ROCK2, ROS1, RRAS, RRAS2, RTCB, RTN3, RTN4, RYR3, S100A6, SACS, SARM1, SBSN, SCEL, SCG2, SCN2A, SEC62, SERPINA10, SERPINE1, SERPINF1, SERPINF2, SFRP1, SGO2, SKIC2, SLC25A6, SLC44A2, SLX4, SNED1, SOX13, SP110, SPAG1, SPEF2, SRP54, SRRM2, SS18, SSX4, STAU2, STK10, STOM, STRN4, SULF1, SUPT6H, SURF4, SUZ12, SVEP1, SVIL, SYCP2, SYMPK, SYNE1, SYPL1, TACC2, TAF4B, TAF5, TAF8, TAOK3, TAS2R45, TBCE, TC2N, TCHP, TDRD3, TDRD6, TECTA, TEN1, TF, TFB2M, TGFB3, TGM3, THBS3, THBS4, THRB, THY1, THYN1, TIMP1, TIMP2, TIMP3, TLN1, TLN2, TLR5, TLR7, TLR8, TMF1, TMOD2, TNNI2, TNNT3, TNS2, TOMM7, TPBG, TPM1, TPM2, TPM4, TPX2, TRABD, TRHDE, TRIM28, TRIM3, TRPA1, TRPM4, TSEN2, TTF1, TTK, TTLL4, TTYH3, TYK2, TYRP1, UBA1, UBA5, UBAC2, UBC, UCHL1, UCP2, UGDH, UNC50, UNC80, USH2A, VASP, VAT1, VCAN, VCL, VDAC1, VEGFC, VILL, VPS11, VPS16, VSIG4, WAPL, WDR1, WDR17, WDR36, WNT5A, WNT5B, XDH, XRN2, ZC3H3, ZFHX4, ZGRF1, ZHX3, ZP4, ZYX

Column: pnas.2219801120.sd15.xlsx-S15-EVs_Surface_Proteins_output-Gene_names; pnas.2219801120.sd15.xlsx-S15-EVs_Surface_Proteins_output-Gene_names_1; pnas.2219801120.sd15.xlsx-S15-EVs_Surface_Proteins_output-name
Genes (237): A1BG, ACAA1, ACTA1, ACTB, ACTC1, ACTN4, ADAM9, AFP, AGRN, AHCY, AHSG, ALCAM, ALDOA, ALK, ANXA1, ANXA11, ANXA2, ANXA5, ANXA6, APOA1, APOA4, APOC3, APOE, APOM, ARF3, ARF4, ARF5, ARL6IP5, ASPM, ASXL1, AZGP1, BASP1, BSCL2, C1R, C1S, C6orf58, CALM1, CAV1, CD151, CD248, CD276, CD44, CD47, CD59, CD63, CD81, CD82, CD9, CDC16, CDC42, CDSN, CFHR5, CLIC1, CLIC4, COMP, CSPG4, DCD, DCN, DMBT1, DPP4, DSC1, DSG1, EDIL3, EEF1A1, EEF1G, EFEMP1, EFEMP2, EHD1, EHD2, EPHA2, EPHB2, FABP5, FAS, FBLN1, FBN1, FBN2, FBXO11, FEN1, FERMT3, FLNA, FLNC, FLOT2, FN1, FRY, FST, GAS6, GNAI2, GPX3, GSDMA, GSTM2, GSTP1, H2AZ1, HBD, HBE1, HGF, HLA-A, HLA-B, HLA-C, HMCN1, HPD, HSPB1, HTRA1, ICAM1, IGF2, IGFBP2, IGFBP4, IGFBP5, IGLL5, IGSF8, ITIH1, ITIH2, ITIH3, ITIH4, JCHAIN, KIF3C, KNG1, KPRP, KRT82, LAMA4, LAMA5, LAMB1, LAMC1, LAMP1, LAMP2, LDHA, LDHB, LDHC, LIPC, LMNA, LOXL2, LRP1, LTBP1, LTBP2, LUM, MASP1, MCAM, MEAK7, MFAP2, MFAP4, MFGE8, MGAT1, MMP2, MPZL1, MRC2, MRS2, MSH2, MUCL1, MVP, MYH9, MYL6, MYO1C, NID1, NID2, NLRP1, NLRP5, NPTN, PAMR1, PATJ, PEBP1, PGAM1, PGAM2, PGK1, PIF1, PIP, PLAT, PLOD1, PLTP, PPARD, PPIA, PRDX1, PRDX2, PRDX6, PTK7, PTX3, PVR, PXDN, PYGM, PZP, QSOX1, RAB10, RAB5C, RAB7A, RAB8A, RAC1, RAC3, RAN, RAP1B, RDH12, RELN, RFTN1, RGN, RHOA, RHOC, RHOG, RNF8, RRAS, RRAS2, RTN3, RTN4, S100A6, SBSN, SCN2A, SERPINE1, SERPINF1, SFRP1, SLC25A6, SLC44A2, SPAG1, STOM, SUPT6H, SVEP1, SYMPK, TDRD6, TF, TGM3, THBS3, THBS4, THRB, THY1, TIMP1, TIMP2, TLN1, TLN2, TPBG, TRPA1, TTYH3, UBA1, UBAC2, UBC, UCHL1, VAT1, VCAN, VCL, WNT5A, WNT5B, ZHX3, ZP4
